Paper: PMC12425923
Gene lists read by software from the paper's tables and supplementary files (Rummagene). Names were converted to human gene symbols, whatever the organism studied; row order is not kept.

Column: fphar-16-1578342.nxml-TABLE_4-Target
Genes (9): AURKA, BCL2, CDK2, CDK7, CDK9, HSP90AA1, MDM2, PTPN11, RAD51
